Paper: PMC13661239
Gene lists read by software from the paper's tables and supplementary files (Rummagene). Names were converted to human gene symbols, whatever the organism studied; row order is not kept.

Column: 41388_2026_3958_MOESM2_ESM.xlsx-Up_P_0_05_logFC_1-AADAC
Genes (519): AQP3, FKBP14, SCN1B, PLIN4, SCAMP5, CREBRF, CALCOCO1, SORBS1, SLC38A11, SELENOP, ADGRL2, SCPEP1, SOX8, TTLL7, GCNT1, SMIM31, NOTUM, RASSF10, UNC5B, CLYBL, SMARCD3, BNIP2, CAMK2B, PCYOX1L, SMIM24, GAD1, TET1, HES6, SLC25A6, LASP1NB, CDKN1C, GRAMD1A, BMF, ATAD3C, GABARAP, CABP1, PLEKHA8, TMEM132A, TAAR1, CATSPERB, LIMS4, APOM, IFIT2, CCDC146, C1R, TMEM150A, ORMDL3, LRRN1, ADH6, ZNF75A, IFFO1, ZDHHC1, CBFA2T3, GSTA1, ZNF474, FOXA3, INSM1, MXRA7, MDK, ZNF428, CES4A, LTBP2, VWA5B2, FMO5, SUSD2, DAPK3, MINAR1, ADPRM, MEX3D, HCFC1R1, CHID1, GRIN1, ITPRID1, PDK1, NPIPB9, RETNLB, MAP2K6, PTPRO, DEPTOR, CHRM3, SLC29A4, TNFRSF25, CACNA1H, NHLRC1, KLRC2, NLRP14, MUC1, SIX5, SLC28A3, CACNA2D2, PLPP1, GPRIN3, SERPINA3, KLHL24, TRPM5, MT1F, ENPP5, CPVL, CLDN12, TOX, CDC42SE2, ATP10B, PTGDR2, NEU1, GCKR, KDM7A, ZBTB48, LPAR6, XYLT1, SLC19A3, CYTIP, SBK1, TP53INP2, MAOA, YPEL2, ELAPOR1, TXNIP, TNFAIP3, PTGS1, SORBS2, RAB8B, ERLIN2, TINAG, UGT2A3, PSD, APBB3, SAT2, MB, BDH2, RNF227, GDAP1, ARHGAP4, RPS6KA2, KLF15, SCX, CYP1A1, FBXL20, RASGEF1B, GFI1, LMF1, AHRR, ICAM1, HOXB13, PROX1, ALOX5, FREM2, ISYNA1, PHF7, TUBA1A, EVA1B, TAGLN, C17orf113, RNF4, RAB43, ZNF74, GSTA2, GSN, SPTLC3, AQP7, PTPRN2, MXD4, SMTN, TMPRSS11E, HES5, ZDHHC11, FRAT2, FAM131A, AFMID, TRAPPC6A, NAT9, CLCN7, GLDN, FRZB, SCART1, ATOH8, TMT1A, GGACT, RAB26, PRSS1, ASB13, IFITM10, MTHFR, RNF130, PGAP6, CD200, DUSP10, ZNF618, MYH3, PXDN, NR1H4, TBX15, KLHL35, PBX1, JMY, MMP7, PKD2L1, NREP, SHF, LCN10, MEX3A, RASSF9, ZXDA, MARCHF3, INPP5K, RGS9BP, AGT, PPARA, PMP22, ALDH5A1, PFKFB4, SPINK1, CA8, ITPR1, ALDH2, CCL24, TSPAN12, GPRIN2, NUPR1, TP53INP1, BNIP5, DNAH1, CLN3, PLEKHB1, RAB30, CNNM2, ANXA13, IKZF3, DLL3, SLC17A5, BNIP3L, C2CD4C, PRLR, BSND, MMP14, KCNK9, PIGR, COQ8A, SP5, SYNE4, NKPD1, LYPD3, CAMLG, RAB3IL1, TSPAN8, RNF139, ENTPD8, FAM43A, RNF183, MALRD1, CBLN1, HMOX1, SPTBN5, RCOR2, C1orf53, NKD1, C20orf96, C2orf72, KCNIP3, GPT, AKT2, AMIGO1, SLC17A4, ZNF608, PADI1, STARD13, IZUMO4, CDX2, SLC16A14, PLBD1, MACROD2, ROBO2, UGT2B15, TENT5C, DLL4, UNC119, ZNF704, SOCS1, PDZRN3, NDRG4, MYT1, RIGI, AOC3, FRY, CNN3, DUOX1, MYCL, GSTM4, PON1, ARRDC3, PTGS2, RASD1, NDRG1, LMBR1L, KCNK7, RIPOR3, ADRB1, OLFML2B, STAT5A, EPHA4, RAB37, ABCA5, ACCS, SMYD5, RNASE4, AGXT, SFTPA2, FOXN3, LRRC53, SLC25A29, CELSR2, KCNF1, UNC93A, KNDC1, CDKN1B, KLK12, ADH1C, PRKN, MGAT4A, GPC2, ACP3, HAPLN3, FER1L6, LGR5, PRXL2A, BCL2L14, MATN2, TG, CYP4F3, BTG2, GPR142, CEACAM19, CD164, CNPY1, TMOD1, TMEM81, HOPX, FUT3, BCL7A, FAXDC2, CFAP263, SOX2, VASN, DNAJC12, RGS7, RNASE1, PNPLA7, PAX4, SELENOM, GJA3, PTP4A3, ADORA2A, SLC26A6, MAGEA3, ABRAXAS1, ABTB1, LRATD1, KREMEN1, ADAM32, DYNC1I1, CTSS, TMEM229B, ASAP3, ANXA6, SECTM1, KCNAB3, SLC66A2, HEPACAM2, ELN, SCUBE1, UGT1A6, PLD1, E2F5, KIF19, NOTCH3, PLCB2, KRT40, FAM13A, SLC2A12, FBXO32, GADD45A, NUTM2D, SRRM5, ACP5, KPNA6, GPR146, TMEM25, REV3L, ODAD1, CHRD, ZFP69B, SLC10A5, UBAP1L, ANKRD10, RAB3B, SOAT1, WNT2B, AKR1C1, BAMBI, HMGCS2, YPEL1, CHN1, C20orf204, PRICKLE4, SLC8A1, STRC, SIK1, SACK1E, NEURL1, BCKDHA, LEFTY1, SELENBP1, FYN, CYFIP2, MFNG, ARHGAP9, EPHB3, ADRA2A, CASTOR1, SEC16B, JPH1, BTN2A2, NCALD, HEMK1, ATOH1, DRP2, SERPINA6, SH3BP5, TCP11L2, CERKL, IL10RA, JAKMIP2, CCKAR, ATP8B2, ENPP2, PDK4, ITPR2, SLC3A1, OR51E1, RASA4B, TGFB3, GABRP, VAV3, RASD2, GPR137B, AKR1C2, SOX4, DLL1, BMP8A, SLC2A11, ELMO1, CBX2, ASS1, FMOD, MAB21L4, ANG, DDR2, AK3, IRX2, RIMBP2, TGFBR3, REP15, SYNJ2BP-COX16, PBXIP1, GAL3ST1, ABAT, DNAJC8, JAKMIP3, TBX19, GALNT8, PLCG2, SLC35F5, AMACR, GPD1, ATXN7L2, SCG5, SLC43A2, FKBP7, PTPRR, FSCN1, FCSK, ZNF711, EPHB2, BAAT, EML6, GLS2, NEUROG3, TFF3, ZFYVE28, WFIKKN1, DNAJC28, RHOV, SPMIP1, FCGBP, SLCO5A1, DOCK11, ST6GALNAC1, UFSP1, SESN3, PRSS2, MAPT, AUH, RFX6, POGLUT2, MEX3B, HBP1, FFAR2, SPINK4, ZSWIM8, CERK, KIF12, CHN2, MB21D2, MAN1A1, RAB40B, NEB, BTG1, THRB, RORC, SULT1C2

Column: 41388_2026_3958_MOESM2_ESM.xlsx-Down_P_0_05_logFC_-1-A4GALT
Genes (506): CDC25A, CHMP6, ZBED8, CEMIP, EEA1, BRCA2, CASP7, CCDC170, FOXQ1, ZNF367, CRACR2A, RNFT1, H2BC8, MAP7D1, FKTN, APAF1, AQP5, STS, NPIPB6, KRT15, C1orf210, AKAP12, TCOF1, ZNF185, SAMD4A, FIRRM, ZNF273, H2AC11, B3GLCT, B4GALT4, SASS6, SAMD9, SLC22A3, MAP3K11, EREG, DRC8, ARHGAP29, ITGA3, PAQR4, H1-2, FGF19, FBF1, CYP24A1, GJB3, PRELID2, FLNA, TRIM6, NRAS, HMGCS1, ATP8B3, UNG, E2F7, CATSPER1, ANO3, CLASP2, KRT17, H2AC7, TK2, MAP1A, QSER1, ALDOA, TIPE3, PRXL2C, SLC25A30, RRAS2, MLKL, REN, SYT8, GCOM1, GGT6, NT5E, GPR87, MAP3K6, TMEM156, PTPN7, SOCS3, TK1, HSP90B1, KIF14, NIPAL1, CMTM3, MFN1, DSEL, KRABD5, FOXL1, CLCN1, DEPDC4, MELK, ENKD1, SGK1, GALNT12, MYCBP, GLI1, KRT7, ANKRD26, ZNF585B, ZNF468, CCND3, SEMA6B, SSX2IP, CORO2A, GPR19, TPO, ARHGEF10, RAB7B, GCNT2, EOGT, TREML2, OR6A2, ADAM19, RHOC, POF1B, NOTCH2NLB, MYZAP, MET, MDFI, ITGAV, ERBIN, GSTCD, SWAP70, CHST4, RAB3IP, NOCT, ARHGEF35, LPGAT1, TOPBP1, EMP1, TMX3, RAB23, SLC25A24, PM20D2, RAET1L, H4C15, H2BC12, GMFB, BRWD3, RO60, ZNF714, PKN3, CEP128, POLA2, PPP1R14B, CCDC33, ANXA1, RCAN1, ZNF100, MAPK6, BTBD16, H2AC14, CEACAM6, AHNAK, GINS2, PSORS1C1, LAMC1, PRC1, MSANTD3, IFT88, KRT13, XTBD1, SEMA3B, NPC1, DPY19L1, ZBTB47, H2BC9, ZNF107, FCRLB, PKP1, MTR, ARAP2, H2BC15, H2AC4, AXL, SYK, LETM2, ZWINT, CORO1A, MEST, KLK10, MAP4K5, CENPI, C5orf15, DCTN6, PPP2R5D, MTFP1, MUCL3, ZNF45, AP1S3, H2AC12, TBC1D10B, TMEM116, H2AC20, LYST, FLNB, PODXL, H4C2, LRRC75A, SKP2, NNMT, RNF168, OAS3, CENPQ, NUCKS1, CTDSPL2, ZNF573, PTGR3, CREB5, SPMIP4, BTG3, ZNF684, ZNF117, RABL2B, H2BC4, VSIR, FAM120C, DUOXA1, IL22RA1, MCM8, H1-3, RPS6KB1, MYBL1, KCTD14, ERLIN1, POLE2, H2AC17, CBLN3, CRIM1, RTKN2, LCK, PLAUR, CEP78, KATNAL1, GBP3, TGFB2, SERPINB8, FAM81A, CENPK, SLF2, ITGB4, NUP58, MCAM, H2BC21, KIAA0319, ZNF138, RNF141, SKA2, PBK, CCDC68, STYX, VASP, PDGFA, ACER2, DUS2, ALG10B, H1-5, MKRN2OS, TAF13, LONRF2, ARL14, FAM111B, H4C8, SEPTIN10, GOLGB1, H2BC17, VSIG1, ELK4, H3C15, H4C3, MTMR11, KLK6, CDC45, GXYLT1, TNFRSF12A, POLK, ALG10, MYL12A, APOO, KIAA0825, PRSS12, KCNMB4, SNX24, H2BC11, KAT2B, DNAJC6, MORC4, SACK1D, DHRS9, ARHGAP45, ANKRD29, AGFG1, MYH15, THAP10, WWC3, LRRC45, ZNF268, TOMM5, CCNYL1, NEDD1, SLCO1B3, H2BC10, RMI2, ACTR3, PPIC, H3C2, CSPG4, C4BPB, H2AC8, VMA21, GPD2, KIF24, DNAL1, CWF19L1, H2BC3, DNMT3B, IQCH, KLF10, PSMC3IP, MSLN, ARHGAP21, PPP3CC, KRT80, CEMIP2, H2BC26, ADGRG6, H2AC16, DHRS2, SULT1A3, SPA17, SERPINB7, HRCT1, LAT2, MORN2, CREBL2, DICER1, CAVIN1, ELP4, MMP24, UBA5, MRPL17, H3C13, GJB4, H3C7, HEPH, RAET1E, PHEX, ANKRD37, NYNRIN, ZNF563, SLC25A40, YES1, SLC12A4, TGM2, EPB41L1, CFTR, IPMK, CXCL8, ZNF680, FSD1L, SELENOO, H2BC14, MASTL, NPSR1, HHEX, GPR137C, CEP162, ACBD5, PRDM8, H2BC7, RAB36, STAMBPL1, SLC16A7, CAPRIN2, AQP6, CCNB3, VTI1A, TGFA, SGPL1, LEPROTL1, H2BC18, H2AC18, DKK1, H2BC13, MZT1, TMEM150B, TAP1, PARP2, SNRNP27, TLCD4-RWDD3, ZNF214, SHCBP1, E2F8, CLSPN, CCN1, TAP2, TFAM, ANKRD22, YAP1, HMGA2, HAUS7, FZD6, STRADB, DONSON, H3C1, UBE2Z, UHMK1, WDR76, TSPAN4, AGBL3, PIP4P2, POGLUT3, ZNF530, SGMS2, RFC2, NLRP3, H3C12, H2AC15, TCTN1, KHDRBS3, H3C8, FLVCR2, MSH6, TMEM242, ACO1, ZNF675, BMP8B, INPP5F, THBS1, FNDC11, TGFBR2, ZNF630, BRCC3, CTSZ, MALL, TECPR2, ADGRF4, CIDEC, DMAC1, GK5, PRDM1, MFSD6, ANLN, PDLIM2, MCTP1, DIAPH1, SH3TC2, AHNAK2, IKBIP, EMP3, DTL, NEMP2, H2BC5, CCNE2, H2AC13, ARL13B, ORAI1, NAT14, IER5L, TMTC1, ARL6IP6, RBM41, BCAP29, TMEM106A, TCF19, EFNB2, H2BC6, HHLA2, EHD4, ANKRD40CL, BLMH, CDKN2B, AKAP5, MINDY2, MRS2, H2AC6, STT3B, MMS22L, PBX3, H3C10, MELTF, CDC6, WWC2, PDGFB, PTMA, SBSPON, KPNA7, ZNF678, LUM, TRNP1, NES, ZNF699, BTBD19, CLOCK, RC3H2, FNTB, MILR1, SCEL, TLR6, CDK6, H3C3, THTPA, MCM5, GPRIN1, CHD1, CCNI2, RAB5IF, DCBLD2, ACOT11

Column: 41388_2026_3958_MOESM2_ESM.xlsx-MYC_Targets_FromMSigDB_CGP-ACRV1
Genes (1339): PCNA, GPR143, MAN2A2, HBB, AMMECR1, UCHL5, TGFB3, CORO1C, TGFB2, TBC1D15, WT1, ACP3, DDX21, NOAZFP, HPRT1, ARPC5, ECPAS, SSPN, CSRP1, GSTP1, ZMPSTE24, H4C15, TMX1, LYPLA2, RRP12, CSNK1E, CKS2, RSL24D1, AGRN, ALDH2, UFC1, CXCL6, SLC19A1, MSH2, CUL1, WDR4, IMPDH1, KLF6, NPAS1, CAD, HSPE1, GAPDH, CREM, KLF3, STOM, GTPBP3, RIDA, SDC1, LHPP, ATP2A2, MINPP1, SPATS2, SLC25A3, FGFR4, TESPA1, SNRPF, CDKN1B, LIFR, TAX1BP3, CNBP, COL3A1, CCND2, TUFM, FHOD1, RXRB, DCUN1D3, DDX5, LYPLA1, ARHGAP25, UCP3, CCNA1, CCNE2, TP53, NPC2, NGDN, HSD17B12, DHRSX, CCL7, E2F8, TCF19, NR1D2, ACO2, TCF12, HBA2, LFNG, COPS2, RMND5A, TTLL12, PARP1, DARS1, ITPA, NAP1L1, ITGB1, FEM1B, MTMR4, RAC2, EIF2B1, PCDH8, ADCY3, PPIA, SYNCRIP, NREP, INTS1, CD72, APEX1, EEF1E1, WRN, AUH, RPL13, CTSH, VPS51, CDKN1A, CHMP2A, GANAB, OTUB1, FYN, C11orf21, MACF1, KCTD12, SIPA1, CLUH, KPNA2, TRIM7, PLAUR, HSPD1, ZNF444, MDM2, EEF1A1, HES1, ING4, TSPAN4, EI24, SLBP, U2AF1, UNC93B1, DVL2, SPARC, ALAS2, SLC39A14, TXN2, ACADM, CHST12, EVL, SHMT1, BOP1, TKT, CHPF2, CSE1L, CEBPA, LY6D, RAB13, FPGS, PPP1R15B, NPTX2, IDE, CLCN6, LAMC1, MYLK, BIRC5, CSDE1, RPL13A, TGFB1, CEBPB, GEMIN4, SAMSN1, SLC29A1, MPP1, ZPR1, CCN4, SNCG, GPI, MRPL3, TK1, RBM5, SERP1, CTBS, BCL3, TRMT6, ZBTB11, ID3, DNTT, SSBP1, PREP, WIF1, CD37, WEE1, EXOSC8, NIT1, GCSH, XPOT, ASS1, BDNF, DEAF1, ATL2, PDLIM4, CEP68, CD1D, DHODH, BAX, KIAA0930, AIMP2, VPS13C, BMP4, HOXD1, MYBBP1A, SEMA4D, PTGS2, TCF7, ZCCHC7, CITED1, RRS1, LPL, FLOT1, ZNF395, UCHL1, RPS13, IFI35, GABRE, NEFH, POLA2, TMEM161A, FZD6, NRTN, RPS15, KNSTRN, RABGGTB, ANAPC16, FASTKD2, RPS6KA2, CACNB2, MPO, CKS1B, EIF4A3, NOP14, CCT2, ADAM8, ADO, FBXO21, CLDN4, HDAC2, GEMIN2, TMEM97, CCKBR, SPG21, SGCB, FKBP2, TOP2A, PTK7, SEC61A1, NUP214, ZBTB21, UXT, TCERG1, G0S2, BMP7, ARHGEF12, TNFRSF19, EIF4G1, BCL7C, SVIL, BAG1, FAM216A, EIF4E, PIGK, NME3, PSMB1, DCUN1D4, FMOD, RPS20, AKR1C1, NRAS, FZD7, PABPC4, LARP1, RHCE, PYGB, MRPL4, GLB1L2, HMGA1, ZNF146, COX11, RPL9, GMNN, LILRB1, PIAS4, SERPINE1, RAB3A, PHB1, NUP54, STAT6, APC, MST1, YAE1, UTP18, E2F5, RABEPK, AKAP1, RHOG, CPNE3, IRF1, RCN1, ABCC5, MYCL, SRPK1, DUSP9, SSB, NUP93, NFKBIL1, SMIM14, DNAJC11, SRSF8, FAM120A, CCL15, FBXO41, LMNB2, AKT1S1, ACSL1, DKK3, TCOF1, NOP2, UBALD1, TXLNA, KARS1, FOXM1, MUC1, RABEP2, CD44, ACP1, PUM3, XPO6, VDAC1, PLD4, ZFP64, ITFG2, DMTN, CSTB, MAGEA3, PTDSS1, PON1, YBX3, APOD, CD2, VARS1, CAPN1, SLC2A3, TIMCC, HS3ST1, PCLAF, ZFP28, SKP1, NSUN2, SMN1, MYCBP, CLIC4, IMPDH2, SCAMP1, OXCT1, RPL10, NTHL1, PRDX4, UGP2, JADE1, TCIRG1, RUVBL1, ZNF239, SLPI, UBE2N, EBP, THOP1, POLR1F, H4C5, PHGDH, SHC1, EHD1, CHERP, NFIC, GNL2, SRSF2, IGF2, IGFBP2, GOSR1, ERP44, IL11RA, DPH2, PYGM, PTGES3, RAD23A, CCN1, CCT5, MAST2, ABCA3, METTL1, TCF7L2, ELK1, TTC27, XK, LDB1, CBS, EXOSC7, SF3B5, LDHA, PINK1, CYCS, LAMP1, CRYBG2, RGS16, LMO2, CCND1, NR1D1, ACOX1, SIDT2, VIPR1, GNPDA1, ABCA1, CDC42EP3, DDX28, RPL5, EXPH5, IRAK1, LAPTM4A, RUNX3, LTA4H, ATF4, ECT2, ABCB8, PDHA1, CCT4, NSD1, SKP2, SERBP1, PMF1, GSK3B, PIP5K1A, QSOX1, NOL9, CAP1, RAPGEF2, RHOC, RIOX2, SART3, INSR, MARCKS, TOMM20, HDGF, STUB1, URI1, OLFM1, DDX10, EPB41, POLE, ERCC4, EIF4B, TELO2, SLC16A1, AKAP12, GNAI2, CREBBP, PAICS, H4C16, HOXC9, DSG1, TRIM14, UBE2G1, BBC3, SMPD1, HEY1, BCAT1, HNRNPA1, MGLL, FADS3, FAXDC2, INPP5B, RPS5, PCYT1B, TIAL1, PTPA, AKR1A1, PICALM, EIF4A1, SLC1A5, BLK, ACTG1, SMARCC1, ATXN10, SLCO2B1, EEF1A2, CUTC, SOX9, COMT, TERT, PRKCB, RPL27A, GLS, SORD, IRF3, SRM, LARGE2, ABCC10, NTN3, TARS1, CTDSP2, GREM1, DDX17, SURF2, PLEC, CD63, SPIB, MAG, VCP, EXD2, AURKA, RCC1, H2AZ1, KIF20A, TBL3, SLC2A4, SNRPD3, WDR33, ACTL6A, AQP3, MVK, UBE2S, ANXA7, RRP9, CTSC, MAD2L1, IRF9, FABP5, IMPACT, GYPB, NKD1, QTRT1, NOTCH4, OTUD4, QDPR, EIF5B, AK4, MACIR, KYNU, IGFBP1, NR2F2, RBBP7, RIT1, NPM1, YARS1, EGF, PPIF, STAT5A, USP20, MS4A1, PTCH1, HSD11B2, LMNA, FARSA, A2M, SARS1, IARS2, MTAP, SLC4A2, HIF1A, RPS6, GET1, RAB5B, DDX18, GLA, RGS2, CENPA, CTSD, TICRR, NBEAL2, CCT8, SSX2IP, MAT2A, MCOLN2, ACER2, CCNB1, PA2G4, MYO7A, PRPF19, YY1, ADM, IFRD2, HMOX1, ZZZ3, EIF3J, PPRC1, HSP90AA1, GNS, BLMH, SRRM2, LEF1, RPP40, KCNN4, EPHA1, YWHAG, RHD, ALKBH2, PDGFB, TYMS, SYNGR2, ITGA6, MCL1, AFG3L2, HSPBAP1, EPRS1, LEPR, GUCD1, LASP1, HERPUD1, LSM7, ASPM, PSEN2, POLE3, EIF5A2, MCM7, GPD1L, SRSF7, SLC35B2, AMD1, CDK4, SOX4, ISG20, HMGB3, PDIA5, ACTR1A, NBL1, NFKB2, CD320, IER5, SDCBP, ICAM1, CD59, PSMG1, DDB2, CRIP2, HSPA9, CLK1, UBE2K, SKIC3, TP53BP2, ARL6IP1, SFXN2, SHANK2, EBNA1BP2, LBR, MAPK7, NHP2, EIF2S1, HSPA4, DNAJB6, EIF2AK3, TMED3, PABPC1, LRP8, FH, SEC14L1, NQO1, USP13, AVP, RASSF4, ANXA1, POLD2, SLC39A6, GLDC, PRPS1, PEBP1, MEST, ZC3H15, PEX6, RARB, FXN, MAP1B, CDC42BPA, SMC4, MINK1, RBMS1, CELSR3, ARX, SLC3A2, CD74, FTSJ1, RLIG1, USP11, HLA-DQA2, IKBKG, TNNT1, RAP1GAP, SIRT1, GRSF1, BYSL, CARD9, NUCLEOLIN, LCP2, ACE, ETF1, EGR3, PTPN12, BAG2, CFP, NUP155, FRZB, NELFA, CDKN3, B4GAT1, AHCY, MINDY1, FZD5, DAZAP2, ACER1, CDK2AP2, DAB2, EZR, SEC24D, FILIP1L, PNO1, PPP1R18, CSF2RB, METAP1, PLAU, IPO5, DDB1, UBE2C, PRTN3, EDN1, MYBL2, HLA-B, TOMM70, GATA1, DCK, MACROH2A1, USF1, PPP1R7, ZFP2, MCM3, RANBP1, NBN, RPIA, PTPRC, CTNND1, SNRPD1, RPL3, ANP32B, DIMT1, IRF2, NUDCD2, GGA2, ADD3, ARFGAP3, ABCE1, C18orf54, ITGB5, EIF3C, PPID, MRTO4, SNRPB, ESYT1, TATDN2, TAF7, ANLN, FBXO9, ADGRE5, HNRNPDL, AIF1, CARD11, BCL2L12, PRR3, SMAD7, BUB3, ACTB, NME2, CMTM6, NAE1, PTTG1IP, PRMT1, ZNF460, CXCL3, MRPL19, DRC4, GSPT1, ATF6, SIGMAR1, SAPCD2, ARL4A, TMEM126A, TNFAIP8, TIAM1, CLCN7, PNP, GAD2, MTHFR, OXR1, CDS2, NKX3-1, PCCA, DCTD, SERPINH1, IL10RA, MTARC2, LTBP1, HMBS, ODC1, TIMM17A, TOMM40, MYC, ZC3H14, PTPRN2, CAMKK2, VEZT, HK2, IRF4, FADS1, ATRIP, KLF2, EXOSC1, BCL2L1, MTHFD2, SYTL1, ACHE, ROCK1, SEMA3B, CYP51A1, LRP10, GPR148, MAGEA6, BSG, HLA-DOB, PLA2G4A, NLK, TRPV2, HDAC3, RRM1, JAG2, PEX3, CCN2, GTF2H2, CHRNB1, NUP98, CA2, PRRC2C, DHX9, JUN, NAMPT, AFAP1, PXN, NEFM, PTPRS, MSX1, TIMP2, TRAP1, LARGE1, SRP72, MDN1, DDX49, KLF1, SRD5A1, GARS1, CD79B, SHMT2, OGFR, PFDN4, SLC7A5, KRT10, IMPA2, ARHGEF1, LYL1, CEACAM5, ERBB2, POLD4, RBP1, RPL26, SLC19A2, MTRR, HSPA8, UCHL3, FKBP4, ANKRD39, MCM4, CDK1, HNRNPLL, CTSF, RRP1B, MME, TNFRSF8, NOL8, MNT, AMPD3, BIVM, PDCD11, PRPS2, SLFN12, DBI, ESR1, AMPD2, OPN3, MEN1, SMTN, STAT3, VHL, ZMYND19, RBM3, PTGER2, TMEM141, ADAMTSL4, CYTIP, KDSR, PROM1, ECE1, MMP17, ARF1, HLA-DMA, WDR62, DDX19A, MCAM, AASDHPPT, SLC27A2, VAMP2, ID2, MXI1, BKGD, KCNH2, OAT, CDX2, CCSER2, NTMT1, RFC2, NHERF2, PMM2, PCBD1, CCDC93, TFDP1, CCL2, CSNK2A1, TSR1, CAVIN3, ASB13, ZEB1, RND2, ACVR1B, NAGA, ROR2, LGR5, DESI1, ACSM3, MIF, TOP1, FBL, EPOR, CFAP410, TIMM17B, GAS6, EPHB3, RNF38, PMPCB, ALX1, BCAM, ERO1B, SIVA1, PSMD14, TRAPPC6A, STEAP1, RER1, ORMDL3, E2F1, TUBB2A, LTB, TFIP11, HILPDA, SRPK3, EMC2, PRNP, ARF4, SACK1G, MED22, KRT18, BRCA2, GEMIN5, H3C1, RPL27, GSDME, DPP7, SATB1, PRMT3, SLC10A3, PPP1R15A, UBA52, ATP5F1C, RGL2, MKI67, MAP4K2, PLK4, ARID3B, IFI16, GOLGA7, SLC12A1, BCAS3, RAN, ZFP36L2, HMGB2, RPL19, ILF3, ATP13A3, TXNDC16, ID1, KPTN, PAX3, ARHGEF2, CLCN2, STMN1, ATP1B3, BTG1, PES1, EXOSC2, PDGFRA, TP53INP2, LDAH, NOLC1, GTF2F1, MVP, YJU2, E2F3, FMR1, CBX3, DVL3, GCDH, ACP5, POLR2H, AKR1C2, BLM, PEX5, CDKN1C, GALNS, CPN1, RPS17, NEUROG3, EPHB2, MMP14, STRAP, SDC4, NOP56, PLK1, DAG1, CDX1, BCL2, PPAT, CBFA2T3, ATP8A1, OGFOD1, IMP4, ARHGEF5, TMEM170A, DCTPP1, LECT2, ADSS2, NUP153, COLGALT1, EIF5A, ARHGAP45, LIG3, HLA-DMB, PTPN1, POLB, TXNRD2, SCAMP4, RCHY1, DNAJC10, CALB1, HSPA1L, OCA2, COX10, TXN, BTF3, PSRC1, ABCF2-H2BK1, RNF149, ITGA7, AATF, PLAT, NUBP2, MTHFD1, CTSK, MCFD2, RPL23A, TGDS, CLNS1A, ASCL2, FAH, IARS1, LAS1L, MTIF2, HNF1B, HDHD5, MNX1, SEMA3C, ENO1, PER1, KAT2A, LIMS1, CCL21, MYL6, TSPO, TFAM, NEU1, CSH2, TMED4, STIMATE, PGAM2, IDH3A, CCNI, NUB1, COPB1, PYCR1, CTPS1, G3BP2, MCCC2, AXIN2, SNU13, TPM2, SH3D19, FOSL1, CDK10, ATP1B1, UROD, SCRN2, ETS2, RACGAP1, ARSB, GTF3C1, CXCL13, HLA-DQB1, TGIF2, EIF3A, RPL22, LDHB, ZNF263, FASN, SEC13, GRPEL1, TACC2, PDIA6, TNFRSF12A, SLC5A3, UBA2, YES1, NUFIP1, LDLRAD4, DGKA, ABHD14A, DNM1L, POLR3D, PWP1, FDXR, CINP, RNF114, S100A11, IDI1, CXXC1, CLEC11A, ENPEP, DHCR24, PIM1, KRT8, DKC1, SURF6, RAG1, CTH, ILK, ZNF213, GSN, GDI1, ST3GAL2, WIPI2, FOXA1, NDRG1, PPP6C, SLC20A1, DLST, UCK2, OPLAH, CDC25C, HLA-DRB1, HOMER1, GAD1, DOCK9, ZKSCAN8, DHCR7, ALG8, MPZL1, ADGRG1, ACKR3, GALT, NDUFB6, CYP2A13, NUP210, ATP8B1, LIMCH1, FDPS, DENND6B, ZBTB48, PHYH, SQSTM1, SRSF1, TMPRSS2, ADISSP, API5, PKN3, RPL36A, STC1, SH3BP1, POFUT1, SLC17A7, SELENBP1, DNAJC2, REPIN1, WDR74, NME1, AP4M1, MRPL38, EIF1AX, GLOD4, CCNE1, SNPH, LY6E, TLE5, PTEN, TRIP6, C1QBP, RGS19, MIA2, PHLDA1, EMC1, JUNB, RPL37A, CCL5, TP53RK, ATIC, PGAM1, VCL, SLC39A4, ISCA1, CCNB2, HSP90AB1, TGM2, SMPD4, MGST1, USP10, MYL12A, WBP1L, RPS16, PEX2, ZNRD2, DNMBP, GDE1, ZFP36L1, HIPK1, RARA, BUB1, MET, KIF3C, MSN, BGLAP, CLCN1, ZNF177, SLC48A1, TARBP1, CEBPZ, PTMA, LAMTOR2, TOR4A, SIM2, MELTF, TFRC, HBE1, NOP16, PMM1, MSTN, MYCT1, H2BC6, PIM2, FGA, ATP2A3, RBKS, IL4I1, APP, CDC25A, HMGN2, VRK1, ALDH9A1, PLK3, TM9SF3, MATK, LRRC17, NUP58, PSMA3, ARPC4, PDCD1, TGFB1I1, HIRA, CFDP1, SLC1A3, SP5, CASP8, GORASP1, GTF2I, S100A10, COMMD9, INTS10, NDST1, GPR4, PRDX3, THAP12, DDX1, TRIAP1, DTL, DPY30, RSL1D1, TSC2, CDKN2B, SFSWAP, GNL3, DUSP2, HNRNPA2B1, RGS14, SFXN3, ATF7, MMADHC, RPS19, PSMB9, NFE2, TFAP4, TWNK, RPL32, SLC6A6, SOX17, SLC25A17, EMP1, PAFAH1B3, ARFGEF1, ATMIN, CCDC86

Column: 41388_2026_3958_MOESM2_ESM.xlsx-DEGs_MYC_Targets_CGP_Terms_Gene-ensembl; 41388_2026_3958_MOESM2_ESM.xlsx-DEGs_MYC_Targets_CGP_Terms_Gene-gene
Genes (100): MET, RPS6KA2, SOX4, EPHB2, CDKN1B, NRAS, ACP3, H3C1, NKD1, SMTN, NDRG1, CLCN7, YES1, EPHB3, TP53INP2, POLA2, BLMH, ASS1, CDKN2B, AUH, CDC25A, FYN, CCNE2, RFC2, RHOC, PDGFB, CLCN1, SP5, MEST, H2BC6, FMOD, EMP1, E2F8, FAXDC2, CDX2, TCOF1, BTG1, SEMA3B, BRCA2, MYCL, GAD1, NUP58, TFAM, MCAM, TGFB3, TRAPPC6A, TNFRSF12A, PKN3, IL10RA, FRZB, SKP2, ASB13, PLAUR, MELTF, MUC1, ACER2, NEUROG3, NEU1, LAMC1, SSX2IP, CCN1, MYL12A, GSN, MAGEA3, PTGS2, ICAM1, CDKN1C, ANLN, PTMA, AKR1C1, MMP14, TSPAN4, TK1, ALDH2, TCF19, AKR1C2, TGFB2, STAT5A, ZBTB48, ORMDL3, E2F5, PTPRN2, LGR5, ANXA1, PON1, FZD6, SELENBP1, ACP5, DTL, NREP, ARHGAP45, AQP3, CYTIP, H4C15, MTHFR, CBFA2T3, HMOX1, MYCBP, TGM2, AKAP12

Column: 41388_2026_3958_MOESM3_ESM.xlsx-Table_S2-Unnamed_1
Genes (7): GSN, PROX1, GAPDH, CDKN1B, NDRG1, FOXN3, ASS1
